Paper: PMC12532589
Source: Rummagene, which extracts columns of genes from supplementary tables. Genes are given as human symbols even where the study used another organism, and not in the table's order.

Column: 41591_2025_3884_MOESM2_ESM.xlsx-Supplementary_Table_S6-Supplementary_Table_S6_Xenium_spatial_transcriptomics_gene_panel_design
Genes (335): GPC6, IL2RA, TACR1, CFB, CD28, CD86, FCGBP, NRP1, HILPDA, HS3ST4, CD247, CNN3, RBP1, HAT1, BCHE, CFAP276, TMIGD3, S100A16, LST1, S100A12, CX3CR1, NT5C, MAML2, PECAM1, IL7R, SOX9, S100A10, IGFBP4, SOX4, ITGB8, DCC, CD79B, CD63, HHATL, CD274, TUBB2B, TSHZ2, CA9, PLIN2, BCL3, CXCR1, PMP2, IDO2, LILRA4, SULT1A3, LANCL2, IGFBP3, GABRB3, GPNMB, AIF1, PDCD1, AHR, PTPRZ1, MS4A6A, LOX, MBP, MAP2, FGFR2, ETV1, CD68, DCX, CXCR4, RACGAP1, IFI27, TAC1, FABP7, CDH13, CD19, SOX11, CCL5, APOD, AKAP12, HLA-DMB, BANK1, GFPT1, LMO4, CD14, OLIG2, NF1, CORO1A, CTSS, RFX3, NKAIN3, FOXJ1, HAMP, HLA-DQB1, MAG, CSTA, CTSH, CD27, TREM2, LMTK1, POSTN, AREG, KLK6, SCRG1, CNTN5, CD4, GZMB, STMN2, SPARC, CCR7, THY1, CDKN2A, NPDC1, CCNB2, IER3, HLA-DRB5, KCNMB4, HDAC2, ITGAX, PGM2, VGF, CD2, GCK, HMOX1, AQP4, CDK1, CHI3L1, FN1, TTYH1, OTOS, IL13RA2, GJA1, S100A1, CDH4, CCNA1, SLC24A2, NPRL3, CD8B, MGST1, PTPRT, MRPS17, FOXP3, RAPGEF5, HOPX, MEST, BCAN, SLC2A1, TSPAN3, FGFR3, CD163, PCNA, CD48, NNAT, LY86, MEF2C, NFIA, PDPN, MOBP, LIFR, CLDN11, LHPP, IGFBP7, CH25H, PDGFRA, CD69, ATRX, DCN, ALDH1L1, ZNF804B, SPMIP6, NDRG2, SLPI, GAP43, MX1, TRPS1, SLC11A1, GAPDH, PROX1, RGS10, MGAT4C, CD83, BRINP3, DNER, ZBTB20, PTPRC, C1orf162, ERBB3, SOX2, MEIS2, NUPR1, MMP7, CAV1, KLF4, NT5M, ARHGDIB, CCL20, KLF2, RBFOX3, VDR, HLA-DQA1, EFHD1, ALOX5AP, EPHA4, B4GALNT1, MKI67, SFRP2, CSPG4, ABCC3, LTB, FBXO36, TNFAIP3, PIK3R1, CYP1A2, RELN, IL6, ITGAM, TOP2A, CD79A, GATM, PTPRA, HEPN1, CD40, NPTXR, MAP1B, RASGEF1B, TYMP, TERT, GPR34, KLRB1, CAPG, COL1A2, SPI1, FCGR3A, NR4A2, EPHB1, CD8A, IDH2, EPCAM, SGCD, EDIL3, IL32, NCOR2, GPR183, TGFBI, S100B, VAMP8, STXBP2, SPOCK3, CDK4, MAF, CNTN2, P2RY13, COTL1, STAT3, GRM8, SOX10, CYTIP, ITGB1, PAX6, TGFB2, CA10, GFPT2, KLRC1, TP53, NTRK2, KIT, CAPN3, VEGFA, VSIG4, UGT8, KIRREL3, ROBO1, NDRG1, ARNT, NRN1, STING1, PTPRK, COXFA4L3, ITGB2, PGM3, DLL3, TRPM3, FBLN1, FCER1G, GMPS, TGFB1, EGFR, S100A4, FOLR2, NTNG1, FCGR1A, HES6, HK1, TRIL, CD44, LPL, CD47, METRN, MFGE8, APOE, CD3G, OLIG1, CST3, RB1, MT1G, TSC22D1, RNASET2, IDH1, LYVE1, MDM2, ABCA2, P2RY12, MAL, MOG, ANXA1, HK2, ERMN, OLIG3, CD52, SEPTIN11, CHCHD7, CNDP1, CDKN1C, CTLA4, RORB, C1QL3, PTCHD4, GPI, PDZRN3, CD3D, CENPF, ELOVL2, IGFBP5, VCAN, NMB, ASNS, IDO1, IL1B, PRDX2, PTEN, BIN1, DUSP2, SRI

Column: 41591_2025_3884_MOESM2_ESM.xlsx-Supplementary_Table_S6-Unnamed_1
Genes (334): S100A16, PGM2, CSPG4, IFI27, PGM3, IER3, COL1A2, AREG, TERT, NKAIN3, HLA-DQA1, CD8A, VCAN, HLA-DQB1, CD40, CLDN11, SULT1A3, MT1G, PRDX2, CTLA4, CDK1, CD52, NDRG1, TACR1, HMOX1, MAG, GPR183, PECAM1, KIT, SRI, CAPG, HOPX, FABP7, HILPDA, CXCR4, LPL, HK2, PDCD1, MEST, MAP1B, C1QL3, GJA1, P2RY12, SPMIP6, MMP7, CD247, LIFR, ALOX5AP, CAV1, GPNMB, CD68, PTPRK, S100A12, GABRB3, TP53, RAPGEF5, APOE, PTPRC, KLF2, CD63, RASGEF1B, MX1, GFPT1, FOXP3, LOX, HES6, CDH13, CNTN5, ARNT, IDH2, RBP1, CNTN2, DCC, OLIG3, NRP1, B4GALNT1, COXFA4L3, TSPAN3, MAP2, CCNA1, BIN1, RELN, CFB, CX3CR1, ZNF804B, CD3G, MGAT4C, NTNG1, CD86, TSC22D1, NTRK2, KLF4, HHATL, CD83, ETV1, CD79B, CD4, PDGFRA, NUPR1, STAT3, FCGR3A, MRPS17, LYVE1, SLC2A1, SFRP2, TSHZ2, CD3D, S100B, CDKN2A, LST1, KLK6, VDR, HAT1, PMP2, CD69, NT5C, FBLN1, RGS10, MDM2, CDK4, HK1, COTL1, CD274, ASNS, EPCAM, THY1, ERMN, CSTA, CHI3L1, MGST1, FOXJ1, IL32, TRPS1, IL6, EGFR, MOBP, FBXO36, ITGAX, IDH1, SLPI, ERBB3, LMTK1, MS4A6A, PTPRT, SLC11A1, MAF, C1orf162, OLIG2, MEF2C, CD163, TOP2A, CTSH, GZMB, CD14, GATM, CD44, IL13RA2, STING1, GAPDH, EFHD1, DCN, EPHB1, GPC6, PAX6, VSIG4, NPDC1, TREM2, CD8B, VAMP8, CHCHD7, AIF1, EPHA4, PLIN2, STXBP2, GFPT2, AKAP12, CENPF, RB1, POSTN, DNER, ROBO1, EDIL3, CAPN3, MBP, STMN2, TNFAIP3, PROX1, KLRC1, HDAC2, SEPTIN11, CD79A, CD19, NFIA, BCAN, IGFBP4, PDPN, CCL20, SLC24A2, KCNMB4, CYP1A2, METRN, OLIG1, CCNB2, TYMP, TRIL, CTSS, HS3ST4, TGFBI, CORO1A, ABCC3, IGFBP7, RACGAP1, PTPRZ1, SPOCK3, MKI67, TAC1, ABCA2, VEGFA, S100A10, LTB, PTPRA, ATRX, ANXA1, CCL5, LMO4, IL1B, PCNA, RBFOX3, KIRREL3, GPI, CH25H, AQP4, MOG, OTOS, NT5M, GCK, CD27, ITGB1, SOX9, GRM8, GPR34, ITGB8, TGFB1, TUBB2B, PTCHD4, RORB, RFX3, CA10, CXCR1, TGFB2, MAML2, SCRG1, TTYH1, IL7R, BANK1, CST3, NPRL3, CD2, GMPS, FGFR3, NDRG2, UGT8, SOX2, ELOVL2, CNN3, NRN1, PTEN, RNASET2, SOX4, CFAP276, P2RY13, IDO2, ITGAM, CYTIP, FCGBP, FGFR2, MEIS2, BRINP3, CA9, CDH4, S100A4, PDZRN3, FN1, SOX10, BCHE, MFGE8, TMIGD3, LILRA4, IL2RA, CD48, NR4A2, SOX11, LY86, FCGR1A, NF1, APOD, IDO1, ZBTB20, S100A1, HAMP, GAP43, HLA-DMB, AHR, DLL3, CNDP1, ARHGDIB, FOLR2, HEPN1, DUSP2, FCER1G, LANCL2, DCX, NPTXR, VGF, HLA-DRB5, LHPP, PIK3R1, CD28, IGFBP5, SPI1, ALDH1L1, ITGB2, NNAT, NMB, SPARC, IGFBP3, CCR7, CDKN1C, BCL3, TRPM3, MAL, CD47, SGCD, KLRB1
